Source: Rummagene, which extracts columns of genes from supplementary tables. Genes are given as human symbols even where the study used another organism, and not in the table's order.

Genes (25): SPNS2 MUC5AC CTRC GJB4 CAPN11 PLA2G2A LGALS7 SLC18A1 MUC12 REN FIBCD1 TRIM50 CLCNKA MUC17 MUC2 TNFSF15 GGT6 AKAP4 C9orf152 GALR2 CEACAM5 SLC6A20 ST6GALNAC1 MUC13 B3GNT3
Column: KGMI_17_2434685.nxml-Table_2-Gene_symbol

Paper: PMC11702969
